Source: Rummagene, which extracts columns of genes from supplementary tables. Genes are given as human symbols even where the study used another organism, and not in the table's order.

Genes (15): IFIT1 CCL2 HES4 CD177 CXCL11 DEFB1 CCNA1 RSAD2 TMT1B HLA-DRB1 OTOF HLA-DRB5 ISG15 EXOC3L1 CCL8
Column: main.nxml--TOP_25_UPREGULATED_GENES
Caption: to asymptomatic samples. The top 25 upregulated and down regulated genes ae mentioned in **Table 2**  List of top 25 upregulated (Log2FC ≥ 1.5, p-adjusted value <0.05) and downregulated (Log2FC ≤ −1.5, p-adjusted value <0.05) genes in severe COVID-19 subjects in comparison to asymptomatic subjects with their gene descriptionGene nameHLA-DRB1HLA-DRB5IGHV3–7ACTBP8AC008763.3CD177AL442003.2IGHV3–74ISG15CCL2CCL8OTOFRSAD2METTL7BHES4CDK2AP2P2IFIT1AL121835.1CCNA1DEFB1AC104837.2AC020765.1AC005943.1EXOC3L1CXCL11

Genes (1054): GLRX5 CCDC18 SPATS2L MNDA ITM2B CARD16 IFIT5 ITGB3BP CD2AP BACH1 BPI LYN DEFB1 ZFP36 PLBD1 PGLYRP1 RHOBTB1 SLC66A2 MYL4 NCF2 USP15 TRIM25 KCND1 CD300A AURKA ATP5F1E SNX6 ZNF230 PDCD1LG2 RIN2 HAGH VRK1 C1QB CDKN1A NFE2 PLSCR2 MILR1 BUD31 MYL12A OOSP3 H2AJ SEMA6B H3C15 C11orf68 RHOBTB3 BUB1 SCNM1 CIRSR NLRC4 UBXN6 PF4 PRKAR2B FYB1 NFIX VNN1 TNFAIP6 SHOC1 UBE2S UBE2B ACO1 IFI27 CENPN CD48 AKAP7 PRR13 CAPNS2 LY96 NOP10 SELENOK GCA KIF23 ZNG1F NRGN ZBP1 CKLF-CMTM1 HES4 CDC34 DUSP1 BAZ1A H2AC13 MS4A4A H1-6 VMP1 PARP9 YPEL4 MCTP2 OSER1 PCMTD1 CSRNP1 CCL8 SP110 EXOC3L1 XRCC4 CNTLN FBXO39 PML POLQ TOP2A DEFA4 PCMT1 STAT1 SPTA1 CCNB1 HBEGF OPRL1 DHRS13 CA8 DTL CXCL1 FOS ROCK2 BST2 SAMD9L GALNT3 STX11 KCNJ2 RNF149 CCRL2 TRIM5 CCDC85B SLC7A5 TMEM123 ASPM MIIP QPCT EPSTI1 ESPN MGAM2 SECTM1 CD274 ZNG1E SRBD1 C1QTNF7 CLEC4A OAS2 PPP1R3B FAS CHIC2 SMCHD1 TFEC BASP1 MALL TMCC2 H4C8 TMEM176A TBKBP1 H2BC17 PIP4P2 RAB27B WDFY3 JAK2 HESX1 ADAM9 RMI2 GUCY1A1 SMOX MLKL CRPPA CMTR1 NABP1 NADK PHACTR2 GNG10 CEACAM1 FTL SAMD9 LITAF IFI16 TRAFD1 TIMP1 BCL6 PGD H2AC16 XAF1 H3C7 SLA WSB1 SMIM3 ASAP1 CMTM6 FFAR3 MMP9 PLPBP LRRC32 SLC30A1 H3C3 TAP1 NRN1 TASL AGTRAP PRDX4 NAT1 SP100 KIF14 PIWIL4 PRRG4 ARL6IP6 SMIM5 KAT2A BLZF1 NAGK TXNL4B HMGB2 IL1B KIF15 ANO5 C1QC MRPL44 SCLT1 ACRBP TMEM252 H2BC3 H4C14 OR2B6 RBM43 LYRM1 HELZ2 CALHM6 PTX3 UPP1 KLF5 STRN3 FAM8A1 ZNF684 ZC3HAV1 ISG15 ZNF496 AVPR1A LRFN1 CKAP4 SLC6A19 ABCA13 RUNDC3A ZNF267 GUK1 DOK3 GRINA AGRN EXOSC4 BUB1B TMSB10 AFF2 PKHD1L1 RALB CLEC2B HIF1A TFRC HBM IRF1 PSMB9 GYG1 TNFSF13B VCPIP1 MELK H3C14 ACTG2 IL18R1 SF3B6 IFITM3 BATF2 KIAA0319L UBE2D1 APOL6 MYL9 HSH2D MT1F GBA1 H3C12 NSUN7 MCL1 CEACAM3 ADGRG3 LIMK2 RBX1 IFIT2 ADIPOR1 TREML1 LRRN1 LARP1B KLHL2 TDRD7 NINJ1 H4C13 TRIB1 CLEC1B GYPB RHEB B2M OSGIN2 MS4A3 FCER1G CENPW JUNB DDX60 CLEC6A ALPK1 STAT2 CHMP5 ICAM1 CLU MYD88 NME8 RAB31 SNX10 STAC3 ATP5MK SMIM24 SLC25A37 CST7 HFE LRRK2 LGALS3BP RNF138 P2RY14 FAR2 MAFB VSIG10L NUP62CL TMEM88 WDFY1 SOCS3 FOXD4L3 GPR42 USF1 IFIT3 PPBP PSTPIP2 ACSL1 CENPU DMTN LGALSL IFI30 ATF3 TBCE NFKBIE H4C15 MCM10 YY1AP1 UGCG NKD1 ZNF492 LOC102723475 SPMAP2L CLEC7A FCHO2 ITGAM MVB12A TPX2 HCAR2 GPR141 PLLP H2AC25 SEPTIN4 CMTM5 XPO1 ABLIM3 NAT8 CES1 AKIRIN2 GNG5 SAMSN1 IFITM2 SWT1 HORMAD1 CSNK1A1L BLOC1S2 DOCK4 GPR84 FRAT1 ANLN BLVRA GBP6 TRIM22 DNA2 GLIPR2 TLN2 NPC2 GPR160 CLEC4D C10orf105 KCNE3 SIGLEC5 ADAMTSL4 ANXA3 SBNO2 MTHFS C11orf98 OAS1 AIM2 CMTM2 PGAP1 GRN CLEC4E CLDN10 SERPINB1 NMI CLIC1 CR1 PGRMC1 ALOX5 NDUFB3 PPP2R3C PPP1R3D FCGR3A CD53 RSAD2 PARP14 GADD45G TMPRSS9 CYP1B1 CAPZA2 BAMBI H4C4 IFITM1 HEPACAM2 CIMAP1B SCCPDH ROPN1L LILRA5 NUB1 OR52B6 CARD6 LTB4R DNAJC25-GNG10 KLHDC8B ATAD2 TDP2 LCN2 LAP3 EIF4E3 RBP7 H2BC14 MYBPC3 CSF3R LIN9 HINT3 BNIP5 GATA1 CSF2RB PLAUR RRAGD GPD2 PRELID2 NEIL3 ATP6V0C SP140 MDK P2RY13 LRRCC1 CCDC71L HNRNPLL BST1 ETV7 H2BC11 TIFA FHIP2A ABHD3 S100A8 HLA-DRB1 ELF1 LPAR6 RNF13 LIPM TMEM219 TLCD4 HBQ1 CLEC1A FTH1 CDKN3 SHARPIN VAMP3 FLACC1 RHOT1 OR52B4 FKBPL BATF LTBP1 RAB33B HTATIP2 ABCG2 PATL1 GPSM3 LINS1 BBLN SERPINA11 NFKBIA CR1L CAMP SLC38A5 MED12L YBX3 ADAM32 TNNT1 TCN1 KIF1B GLRX ADAMTS3 RAB8B FRMD3 ARG1 MBOAT7 PELI1 NRBF2 FPR1 TLR4 CPEB3 NRSN1 LRRC70 CXCR2 ID1 RNF175 RHAG GNG8 GRAMD1B PYCARD BLVRB MSRB1 H3-3A MANSC1 GPX1 TGFA SOCS1 CD36 HSPB9 SHFL GNG11 UBAP2 TOR1B SERF2 LAMTOR4 MYL6 SNX16 MAD2L1BP H2AC20 SAMD4A RAB24 SDCBP FNDC3B KLF1 CENPE GBP1 AQP9 IGFBP7 AP5B1 KRT23 RGL1 CCL2 IRF2 EFCAB3 IRF7 GBP4 PSMA4 MOV10 NUGGC ATP6V0E1 EPB41L5 MMP25 RAB5IF S100A11 CDA DYSF FGL2 PRELID1 MX1 IL27 ALOX5AP GADD45A H4C9 H2AC17 DNAJA1 H2BC5 TLR1 SMIM1 RP2 RAB1A CHMP2B PARP12 GBP3 CDKN2D MARCHF2 SIPA1L2 GYPE CKLF CALML4 PSENEN RBCK1 RGS18 BLTP1 PPP4R1 KIAA1958 CD177 MCTP1 COX6A1 PHTF1 FGD4 GALM CENPH MATCAP1 PLSCR1 KCNJ15 UBA52 MCEMP1 PARP11 C4orf33 ADAR ADM BMX RNF24 XRN1 COX7A2 NCF4 IDI1 TIMM10 S100A6 ATP8B4 SUZ12 ZNF222 RNASE3 RAB23 NCAPH2 MMADHC MPZ RTP4 CSTA CCDC194 CACNA1E CDYL POLE2 IFI44L IPMK FUT7 GADD45B H2BC12 C9orf72 GBP2 LYL1 LYSMD2 UBQLNL POMP C8orf88 OLFM4 ST3GAL6 FBXL5 TLR7 LILRB3 SH3GLB1 MINPP1 IRF9 PHF11 TMC5 SEMA4A MPO H2BC21 CDK17 SKA3 PLSCR4 RIPK2 TMEM60 RIPK3 SPATC1 CEBPD ZNF354B F5 ATG3 TREX1 ABCA1 ISG20 IL18RAP ANXA10 ZNF438 GNB4 PICALM SLC22A4 MX2 SCO2 FCGR3B HSPA6 DHX58 PMAIP1 RGS16 TNFSF12-TNFSF13 ACSL4 CRISP3 LAMP3 CYSTM1 TRIM6-TRIM34 NAPA PLCG2 CC2D2A KLHDC7B TMSB4X PXT1 CDC42BPA BCL3 PTEN SPARC FOXD4L5 ST6GALNAC4 KLLN CLEC12B CAPZA1 LMNB1 TNFSF10 TRIM6 CD63 DNAJC6 EVA1B ASPH DEPDC1 MTHFD2 C5 ETS2 HCAR3 OTOF TAL1 RARA VAMP5 VSIG4 RNF144B DYNLT1 SMPDL3A GK KCNE1 KPNB1 CMPK2 CD58 RAB3IL1 EXOC6 RETN RIT1 G0S2 SAT1 S100A12 IER2 LIN7A TXN FPR2 PF4V1 GBP5 ADPRH TLR2 MMP8 SRGN SMTNL1 ZNF442 SRPK1 PFKFB3 H2BC18 OST4 RAB32 TRIQK EVI2B DTX3L ZDHHC12 HK3 H2AC15 HMMR MICB AZI2 RGS19 PCGF5 TYROBP CFAP58 FNDC11 BEX3 PNPT1 IFIT1 GCH1 TCN2 BRIP1 H2BC9 ESAM MT2A CLEC5A FZD5 BRCA1 CBR1 NFIL3 NCAPG ASPRV1 CTSL SERPINB10 SLC16A3 PLAC8 TYMP GTPBP2 CCNA1 TLR8 CHSY1 HP TANK TMEM176B STIL RNF19B NTNG2 SLPI APOBEC3B CD55 LMO2 DISC1 BAK1 APOL1 USP25 FANCL CPEB4 RBBP8 RBM47 H2AC12 MTMR6 RNASE2 GTPBP1 LIMS1 PROK2 ACSS3 H3C10 SQOR SLC26A8 LHFPL2 NT5C3A PRDX5 ATP5PD NT5C2 DBN1 MAP2K6 CDCA8 TRIM10 SYF2 PSMA6 HAUS4 EIF2AK2 LRG1 PSME2 ARLN CASP5 SPOPL JUP TXNDC16 RICTOR LILRA6 GLT1D1 ANKRD22 PDLIM7 YPEL3 DDIT3 MLNR MARCKS CTBS ANKRD9 IFI6 KPTN TMEM158 FCGR2C ZNFX1 H1-0 ARHGAP42 R3HDM4 OSM SPI1 RIGI SERPINA1 LPCAT2 TECPR2 H2AC21 CD164 CTSG DLGAP5 FBXL13 EMC2 TENT5A GSDMD GKAP1 H3C13 H2AC7 CEP19 HERC5 MT1X SOX6 BRI3 NPRL3 IFI44 C19orf38 NUSAP1 SLC2A3 APOBEC3A PIM3 MOGAT1 S100A9 SPATA1 MBOAT2 DRAM1 MEF2A SESTD1 H2AC4 LTF CDKN1C ARHGEF12 RAP2C SFT2D1 B4GALT5 CNIH4 ASH2L CA2 BCL2A1 MXD1 CASP4 MXD3 TMEM132D BLOC1S1 ARRDC3 MMD KIF4A DRAP1 PCNT CCR1 ZCCHC2 DIAPH3 ZNG1B RNF135 TMEM255A FCGR2A TDRD9 CASP1 METRNL MAN2A2 TRIM38 KIAA0319 NAMPT EPHB2 CXCR1 FFAR2 PDSS1 CPEB2 DAPP1 UBE2J1 LIPN USP18 TMT1B GPR27 B3GNT5 NPB RAB8A COA6 FRAT2 NFE2L2 TBK1 DDX60L RILP CEACAM6 HEMGN FKBP8 GP1BB EGFL7 NCOA7 SIGLEC1 SELP C3AR1 HSPE1-MOB4 CAPG SUCNR1 RUFY4 SERPING1 NCF1 TRIM21 APOL2 UNC93B1 ECE1 MMRN1 TAFA2 SLC40A1 MIER1 PTP4A1 PARP10 IFIH1 KCTD14 IFI35 FOXD4L1 MCU RGS2 UBALD2 CLDN23 LGALS9 KNL1 ELOVL3 GYPA SHISA5 SRGAP2B CHRNB2 BRCA2 EVI2A METTL9 STPG4 GUCY1B1 AFF1 H3-3B FANCA TUBA8 REM2 OASL ACOT9 RUBCN PEAK3 TBPL1 MND1 IL15RA CIBAR2 CXCL11 NEXN LY6E MAPK14 ZDHHC19 STOM PIK3AP1 FBXO6 CEBPB NBN FCGR1A PPEF2 OAS3 MASTL AURKAIP1 UBE2L6 KCNH7 HLA-F ALDH1A2 VRK2 TMEM140 MEFV GSTO1 HERC6 SELL GMFG SLFN12 RAB20 EZH2 DHRS9 NAIP C1GALT1 GYPC IL1RN IRAK2 TLR5 VNN2 H2AC19 VPS9D1 PI4K2B TTC21A MORC3 NAB1 HLA-DRB5 MOB3C H2AC6 PTMS PRKCD HHEX
Column: mmc2.xlsx-Table_S4-Table_S4_List_of_total_1224_genes_upregulated_logFC_1_5_p-adjusted_value_0_05_in_severe_COVID-19_subjects_in_comparison_to_asymptomatic_subjects
Caption: Supplementary material 2Supplementary Tables

Genes (24): CD79A CAMK1D GPX7 CD8A COL6A2 TAS1R3 CD1C TNFRSF13C ALOX15 FCER2 OR2A42 PIGL CARNS1 DCHS1 HS3ST1 DTX1 PLD4 IL24 EIF4B CIITA ZFYVE9 PIK3C2B ENOSF1 PAX5
Column: mmc2.xlsx-Table_S22-Unnamed_8
Caption: Supplementary material 2Supplementary Tables

Genes (26): GOLGA8O PIK3C2B IL11RA ZFYVE9 IL24 NOG CAMK1D DTX1 CD8A PAX5 CIITA GPX7 CHI3L1 ADAMTS5 VIPR1 BLK EIF4B EIF3CL CNR2 TPPP SYNPO COL6A2 ALOX15 FCER2 HS3ST1 LOC102724023
Column: mmc2.xlsx-Table_S23-Unnamed_8
Caption: Supplementary material 2Supplementary Tables

Genes (47): CNR2 VASH1 PIK3C2B BACH2 EEIG1 DCHS1 PNPLA7 PIGL APBA2 LIX1 COL6A2 TPCN1 PROX2 PID1 IL24 CIITA PLCH2 VIPR1 TPPP HS3ST1 CAMK1D GPX7 TBC1D9 UBASH3A TNFRSF13C FCGBP SYNPO ADAMTS5 IL11RA CD1C CD79A CHI3L1 NOG SPTBN5 BLK SNED1 DTX1 CD8A BCL11A SDK2 ENOSF1 DENND11 PAPPA ZNF750 DSC1 PAX5 FMNL3
Column: mmc2.xlsx-Table_S27-Unnamed_8
Caption: Supplementary material 2Supplementary Tables

Genes (42): HS3ST1 APBA2 PNPLA7 TAS1R3 ADAMTS5 PRAG1 SCRT2 VASH1 IL11RA PLD4 ALOX15 CIITA HBG1 TPCN1 BLK UBAP1L CAMK1D FCRL2 PIGL CD1C SLC46A2 ENOSF1 TPPP PIK3C2B CLEC17A GLYATL1B TTC28 ZNF750 EIF5AL1 VIPR1 CARNS1 CD8A SPTBN5 EIF3CL PAPPA CHI3L1 PLCH2 EIF4B TBC1D9 SIAH3 ZFYVE9 DCHS1
Column: mmc2.xlsx-Table_S32-Unnamed_8
Caption: Supplementary material 2Supplementary Tables

Genes (15): PLD4 CD8A SYNPO CARMIL1 ALOX15 CHI3L1 DSC1 COL6A2 CD79A PRAG1 ZFYVE9 HS3ST1 TPPP DCHS1 TPCN1
Column: mmc2.xlsx-Table_S33-Unnamed_8
Caption: Supplementary material 2Supplementary Tables

Paper: PMC9754755
